Paper: PMC3427353
Gene lists read by software from the paper's tables and supplementary files (Rummagene). Names were converted to human gene symbols, whatever the organism studied; row order is not kept.

Column: pone.0042628.s001.xlsx-Table_S1-Unnamed_1
Caption: ZNF750 silencing led to significant downregulation of 256 genes and upregulation of 381 genes (**Table S1**)  Genes that are upregulated or downregulated 2-fold or more in ZNF750 silenced HaCaT cultures at day twelve of Ca2+ induction. (XLSX)  Click here for additional data file
Genes (650): AADACL2 ABCA1 ABCA12 ABCA4 ABCC4 ACE2 ACP3 ACTN1 ACVR1 ADAMTS1 ADCY3 ADCY7 ADGRF4 ADGRL2 ADH7 AGPAT2 AKR1C3 ALDH1B1 ALDH2 ALDH3B2 ALOX12B ALPG ALPP AMACR AMTN ANG ANKRD35 ANKRD62 ANLN APOBEC3A APOBEC3B ARHGAP11A ARHGAP11B ARHGAP29 ARL15 ARL5A ARPC1B ARRDC3 ARRDC4 ARSJ ASB9 ASF1B ASPM ATAD2 ATAD5 ATP10B ATP13A4 ATP13A5 ATP6V0A4 AUNIP AURKA AURKB AZGP1 B3GALT5 BAMBI BARD1 BBOX1 BCAS1 BCAT1 BCL6 BDKRB1 BICDL1 BIRC3 BIRC5 BLM BLNK BNIPL BPIFB1 BRCA1 BRCA2 BRI3BP BRIP1 BUB1 BUB1B C18orf54 C3 C4orf46 C5 C5orf34 CA12 CAD CALB1 CALHM5 CALML5 CAPNS2 CASP14 CAVIN3 CBX5 CCDC126 CCDC69 CCDC80 CCL17 CCNA2 CCNB1 CCNB2 CCNE1 CCNE2 CCNF CD36 CD86 CDC20 CDC25A CDC25B CDC25C CDC45 CDC6 CDC7 CDCA2 CDCA3 CDCA4 CDCA5 CDCA7 CDCA7L CDCA8 CDH3 CDK1 CDK2 CDKN2B CDKN3 CDT1 CEACAM5 CEACAM6 CEACAM7 CENPA CENPE CENPF CENPH CENPI CENPK CENPM CENPN CENPO CEP128 CEP55 CERS3 CERS4 CES1 CHAF1A CHAF1B CHAMP1 CHEK1 CHL1 CHML CILP CIP2A CIT CKAP2L CKS1B CKS2 CLCA2 CLCA4 CLDN8 CLEC2B CLK4 CLN6 CLSPN CLTB CMKLR2 CMTM7 COBLL1 COL4A2 CPAP CPEB2 CREBRF CRNN CRYAB CSTA CWH43 CXCL1 CXCL8 CXCR2 CYLD CYP2C18 CYP3A5 CYP4B1 CYRIA DAPL1 DCTPP1 DDIAS DDX11 DEPDC1 DEPDC1B DGAT2 DHFR DIAPH3 DIO2 DLGAP5 DLX5 DMKN DNA2 DNMT1 DSC1 DSCC1 DSG1 DTL DUSP6 DUT DYNC2I2 E2F2 E2F7 EEA1 EGR1 ELL3 ELOVL4 ELOVL5 ELOVL6 EME1 ENC1 EPHX2 ERCC6L ERV3-1 ESCO2 ESPL1 EXO1 EZH2 FABP4 FABP5 FADS1 FAM111B FAM25G FAM3D FANCA FANCB FANCC FANCD2 FANCI FASN FBXO32 FBXO5 FEN1 FETUB FGFR2 FLG FLG2 FLNA FLOT2 FLRT3 FLVCR2 FOXM1 FOXRED1 FREM2 FSCN1 FST FUS GABRP GADD45A GBP2 GBP6 GCOM1 GEMIN4 GEN1 GGH GINS1 GINS2 GINS4 GJA1 GJB2 GJB6 GJC1 GLB1L2 GLRX GLTP GLYATL2 GMNN GOLM1 GPD1L GPLD1 GPNMB GPR15LG GRAMD1C GREB1L GRHL1 GSTA4 H1-1 H1-5 H2AC12 H2AC15 H2AC21 H2AX H2BC12 H2BC14 H2BC9 H3C1 H3C11 H3C12 H3C13 H3C2 H3C7 H3C8 H4C8 HAS2 HASPIN HCAR3 HCFC2 HELLS HJURP HMGB2 HMMR HPGD HRNR HROB HS3ST1 IFITM3 IL20RA INHBA INSYN1 IQGAP3 IRAG2 IRS1 ITGB3BP JPT1 KAT2B KCNJ6 KDM7A KIAA0040 KIF11 KIF14 KIF15 KIF18A KIF20A KIF20B KIF23 KIF2C KIF4A KIFC1 KLF8 KLK12 KLK14 KNL1 KNTC1 KRT1 KRT10 KRT16 KRT18 KRT2 KRT20 KRT3 KRT76 KRT77 KRT8 KRTDAP LCE3D LDAH LDLR LHFPL1 LIF LIG1 LIG4 LIPG LIPM LMNB1 LMNB2 LRP8 LRRFIP1 LXN LY6E LY6G6C LYPD3 LYST MAD2L1 MAF MAL MANSC1 MASTL MCM10 MCM2 MCM3 MCM4 MCM5 MCM6 MCM7 MCM8 MCUB MEIS1 MELK MFAP3L MGLL MID1 MID2 MIF MKI67 MMP12 MMP7 MND1 MNS1 MPP7 MSH2 MSH6 MSMB MT1E MT1F MTBP MTFR2 MUC15 MX2 MYBL2 MYCBP2 NAMPT NASP NCAPD2 NCAPD3 NCAPG NCAPG2 NCAPH NCF2 NDC80 NDRG4 NEIL3 NEK2 NEMP2 NIPAL2 NLRP10 NOD2 NPL NR2C2AP NRM NSD2 NTS NUF2 NUP210 NUPR1 NUSAP1 OGFRL1 OIP5 OLFM4 ORC1 ORC6 OTUD7A PADI2 PAICS PALMD PARPBP PBK PCLAF PCNA PDZK1IP1 PEG10 PGLYRP3 PGLYRP4 PHF19 PHGDH PI3 PIMREG PKMYT1 PKP2 PLA2G2A PLA2G4E PLAUR PLBD1 PLD1 PLEK2 PLK1 PLK4 PLOD3 PLPP2 PLTP PMFBP1 PNLIPRP3 POC1A POLA2 POLD1 POLD2 POLE POLE2 POLQ PPFIBP2 PPP2R2C PRC1 PRIM1 PRKAR2B PRKDC PRPS1 PRR11 PSAT1 PSMC3IP PTGS2 PTHLH PTPRS PTTG1 PUS10 RAD51 RAD51AP1 RAD54B RAD54L RAET1E RAET1L RAI14 RASSF9 RBL1 RBM14 RCBTB1 RCCD1 RDH12 RFC2 RFC3 RFC4 RFC5 RNASEH2A RNASEL RNF217 RORA RPTN RRM2 RSAD2 RUFY3 RUMY4 RUNX1 S100A12 S100A4 S100A7 S100A7A S100A8 S100A9 SACK1D SASS6 SBSN SC5D SCEL SDCBP2 SDR9C7 SEMA3C SEMA6D SERPINB12 SERPINB3 SERPINB4 SERTAD4 SFTPD SFXN2 SGCB SGO1 SGPP2 SH3RF2 SHCBP1 SHROOM3 SKA1 SKA2 SKA3 SLC10A6 SLC12A8 SLC15A1 SLC16A1 SLC16A7 SLC20A1 SLC24A3 SLC26A9 SLC28A3 SLC29A1 SLC39A2 SLC39A8 SLC43A3 SLC5A1 SLC60A1 SLC7A5 SLC9A4 SLFN11 SLFN13 SMC4 SMPDL3A SNRPA SNX10 SPAG5 SPC24 SPC25 SPINK5 SPINK7 SPON2 SPRR1A SPRR1B SPRR2A SPRR2E SPRR3 SPTLC3 SPTSSB SQLE SSBP2 ST6GAL1 ST6GALNAC1 STAC STIL STMN1 SUV39H1 SWT1 TACC3 TCF19 TENM2 TENT5B TGIF2 TGM5 THBS1 THEM5 THOC6 TICRR TIMELESS TIMP1 TIPIN TK1 TM4SF19 TMEM154 TMEM40 TMEM45A TMEM63C TMEM97 TMOD1 TMPO TMPRSS11A TMPRSS11D TMPRSS11E TMPRSS11F TMPRSS13 TOP2A TP53 TPRG1 TPX2 TRIP13 TTK TUBA1B TUBB TUBB4B TUBG1 TUSC3 TYMS UBASH3B UBD UBE2C UBE2T UGT8 UHRF1 UPK2 USP13 VAV2 VGLL1 VLDLR WARS1 WDHD1 WDR76 WEE1 WFDC12 WFDC5 WNT4 XRCC2 ZC3H6 ZGRF1 ZNF354A ZNF367 ZNF420 ZNF462 ZNF488 ZNF750 ZNF823 ZWINT

Column: pone.0042628.s004.pdf-0-Gene_Symbol
Caption: RG-3000 real-time PCR detection system (Corbett Research) with gene-specific intron-crossing oligonucleotide pairs listed in **Table S4**  Oligonucleotide sequences used in quantitative real-time PCR.(PDF)  Click here for additional data file
Genes (12): DSG1 FLG GAPDH IVL KRT1 LCE1C LCE2B LCE3D SPINK5 SPRR1A SPRR3 ZNF750

Column: pone.0042628.s002.pdf-0-Symbol
Caption: enriched in Gene Ontology terms related to KC terminal differentiation (corrected p-value<0.01; Figure 4A, **Table S2**)  Gene Ontology terms of selected ZNF750 target genes that were downregulated by ZNF750 silencing. (PDF)  Click here for additional data file
Genes (27): ALOX12B CALML5 CASP14 CSTA DLX5 FABP5 FLG HRNR KLK14 KRT1 KRT10 KRT16 KRT2 KRT3 LCE3D RPTN S100A7 SCEL SPINK5 SPRR1A SPRR1B SPRR2A SPRR2E SPRR3 TGM5 UPK2 WNT4
